Source: Rummagene, which extracts columns of genes from supplementary tables. Genes are given as human symbols even where the study used another organism, and not in the table's order.

Genes (1163): TMTC2, PRMT5, LMNA, PDLIM1, DNMT3A, RAP1GDS1, AVPI1, STPG2, TMTC3, SRSF12, NRBF2, DEFB115, MIER1, ATRX, RRAS, SP2, TMIGD3, RGL1, UTP3, CACYBP, TP53I3, DPY19L4, KCNC3, AVIL, NAALADL2, PPFIBP1, PPP1R14B, CYCS, RHOF, EXOC2, VTI1A, GTPBP6, KCNV2, MEX3B, BANK1, OSBPL11, TENM2, PPP1R3F, STXBP5L, APLP1, EMD, NIPBL, DCAF11, HUWE1, CDK5RAP2, KIAA1217, PTGER3, MKLN1, PCNX2, BCL10, IGFBP3, SP3, PLAC1, NFIA, FAM185A, PRUNE2, SH2D1A, SDK1, CFAP418, LMAN1, TP63, GABRB1, BRD2, PPL, STK32B, SEPTIN10, PLEC, MAL, LRFN3, MRPS33, FECH, CEP57, ACTBL2, CCSER2, HECTD2, PPP2R1A, TTBK1, SHTN1, TRDN, HRH1, SLAIN2, PRCC, SPIDR, UBA6, DYNAP, TIAM1, ARID1B, OR52J3, SLC33A1, LANCL1, RINT1, PROZ, GNAL, EGFR, ABTB3, RGMB, SLC4A4, KIF4B, ATP6V1F, TRIM44, GLCCI1, NAA38, ESRRG, FBXO8, FSHB, FAM76B, TMEM52B, PRMT1, TTLL11, PDCD10, MAP2K3, MINDY2, TMEM132C, PIGA, TANC2, API5, MNT, HUNK, ROBO2, NLK, PRKAG2, DUSP1, ABCC9, KCNQ1, IGF2BP1, TSHZ2, TMEM47, SLC12A2, TIAL1, STON2, PAICS, AKAP13, ANKRD55, EOLA2, NARF, MTOR, BBIP1, NFKB1, SPOCK3, RBPMS, PPIP5K2, DCAF13, PANK2, ZBTB11, ABHD2, GRIK2, ADAMTSL1, SLC25A13, ZSWIM7, DPP10, SELENOS, RALGAPA2, TRIB1, FHIT, VEZT, FABP6, RPS6KA6, TRHDE, ATP5MC1, TXNRD1, NAA11, CAV1, CDH7, TOGARAM1, THSD7B, LDB2, FOXB1, SETD5, SP1, GNA14, ST7, F2RL1, CNKSR2, KLF9, PEAK1, ZNF672, NR4A3, NRXN3, IL12RB2, WRAP53, SLC30A5, LARP1, PAK1, ACSM1, BCAS3, APC, GAS2, ZNRF2, CYP2J2, NXT1, GRM3, CFAP47, SYT1, CDK13, BAHCC1, TGIF2LX, RASAL2, SPAG7, AOPEP, LSAMP, PDE8A, POM121L2, ETV2, GNGT2, TLN2, MOXD1, LRP6, OR1D2, NAP1L2, POLN, ENSA, PJA2, NCOA3, ITGA3, LIN7C, BAG3, QPCTL, RPS29, GNG2, NUF2, CDH11, CD44, GSK3A, HNRNPA2B1, NPY, DOK5, SPTLC2, MAGED4, STAG1, KMT2A, INSR, PHTF2, BARD1, HS6ST3, MAU2, SV2C, SVEP1, XPO1, FAM135B, NHSL1, DENND1B, ZBTB37, PRPF40A, DENND5B, RRBP1, INIP, PCDH15, SLIT3, MAGI2, LMTK3, NR1D1, PCLO, CCNYL1, GALNT15, HSPA14, CACNG8, C18orf54, ANKRD30A, AHNAK2, DCAF7, AMY2B, KANK1, GPR149, GPC6, FREM2, SREBF1, TNFAIP8, TMC4, RPN2, IARS2, DMTF1, TYRP1, ABTB2, ACKR2, PLAU, INTS2, IFTAP, LAMA5, PSMD1, CKS1B, PARP16, ABCC3, ADM, PROKR2, COPZ2, RCOR3, NCAM1, SEMA3A, TCF7L2, SIPA1L1, TTLL4, OR10AD1, BIRC2, IMMT, NME7, MLLT3, GSE1, DNAAF3, DOCK5, NLGN1, SPINT2, FOXJ3, HSPA8, PYROXD1, TMEM80, TNKS, FDCSP, ZBTB20, MBP, TMEM167A, FIZ1, TGFB2, NECAB1, TPR, KCNJ3, ATP1B1, ZBTB41, ZNF14, SYK, WDR89, MALT1, IGF1R, CORO1C, ZNF195, HAS2, HJURP, KMT5C, MED29, KIDINS220, MAGEB2, NGLY1, STAG2, C10orf143, KRABD4, KAT6B, AP2A1, AKAP12, PAGE4, TMC7, BRCA1, ZSCAN31, GRIA2, USP9Y, HELQ, C6orf118, ABCB11, ABCB8, PLCB1, ZNF574, KLRG1, TRIM41, NMS, HPDL, ZC3HAV1, ID2, STEAP4, MZF1, ADCK1, TRAM1, OR4C12, SLCO3A1, TRAF3IP2, ERCC6L2, FOSB, TLNRD1, NAF1, VGLL2, RALGAPB, ZNF486, PCSK2, GRIN2A, CRNN, TTC9C, ELMO1, LUC7L2, L3MBTL3, AMY1C, ECT2, ANKFN1, CCM2, ACVR1, CRIP2, ZFAT, TBC1D5, C2CD5, ZNF407, PKN2, LTA4H, DYNC2I1, TANC1, OXCT1, JADE2, U2AF2, RAD51B, ASTN2, RAB5A, INPP4B, PCDH18, LAMC1, TRMT1L, CEP15, GSTM5, PRR36, PNLIPRP3, C1QTNF1, NFE2L1, RRM2B, TVP23C-CDRT4, TSEN34, TMEM132D, PF4, GNL3L, CYP51A1, NYAP2, ANKRD7, ARSD, GJA1, E4F1, PDE7A, ATE1, OSMR, ARRB2, HERC4, CLRN1, PFKFB3, AXL, RBM48, DDX3X, PFKP, AKNAD1, PANK3, DIMT1, TAFA1, COA1, CCDC171, MMUT, PAIP2B, GRK6, KLF10, SLC35B4, C6, DCLK3, IQCJ-SCHIP1, FHOD3, KIF16B, PKM, HMGN5, HMGCS1, CDC20B, ADAM17, PHGDH, OR4C13, MYO9B, EGLN3, RNF44, LASP1, CXCL1, AXDND1, ZDHHC20, PDE1C, ATOSA, SAP30BP, SP4, CDH9, HELB, HSPE1-MOB4, TCF4, LRIG3, AICDA, PIK3C3, TMPRSS11A, PIKFYVE, UBE2D3, C1orf21, AHNAK, GRIA3, SPAM1, WBP2, PSME3IP1, SQSTM1, JAG1, RMP24, NFATC3, MLLT10, PRDM16, TRPM6, RTL9, DYNC1I1, FARSB, COX14, RIMOC1, ALCAM, AMOT, SQOR, EPHB1, FAM174B, INTS7, C8orf89, DSCAM, BDNF, SACK1B, GLA, SYNJ1, CSMD3, SLC22A5, TNFRSF12A, FSD1L, ERVW-1, DEUP1, TPCN1, ZNF705A, KLHL4, ABHD12, SLC2A8, PPP2R5E, STK39, TAB3, PIGL, UVRAG, CCSER1, MSN, PCF11, STX1A, B4GALT4, PIK3CA, CFL1, WIPF3, EFHC2, SLC25A28, CLGN, TOX, PNPLA8, XRN1, SEM1, KCNQ3, CYRIB, FER1L6, EGLN2, ARHGAP15, PCM1, ACYP2, TINAG, DLGAP1, C11orf65, EGR1, OSBPL1A, PLCL1, BAZ2A, NR4A2, CREB3L2, EHF, INO80, PARD3, NRG2, LRRC4C, EIF1, PLA2R1, ZNF143, LPIN1, CYBB, CLASP1, AGBL5, C12orf42, PTPRM, MEGF9, FRMD5, DNAH2, TMEM100, IMMP2L, SPRY1, EXT1, CYP7B1, FHIP1A, ROBO1, BNIP3L, CCDC30, PSAT1, HECTD1, ATXN7L3, NRG3, IL22RA1, CUEDC1, TRIM47, ACO2, RAF1, ATP8B1, TSC22D2, PCSK9, MAOA, TRAPPC9, CATSPERG, GRAMD1A, INTS4, BCL9L, TBC1D22A, HES7, ATP1B3, PLSCR1, P4HB, LBHD2, HACL1, KIRREL1, TRIM51, TAF1, TRAM1L1, FAM171A1, PARM1, SLC35B3, GRPEL2, SLC14A2, OR7D4, STIP1, HMGCR, KPNB1, EBF1, RABGAP1L, EDIL3, GYS1, LANCL3, PREX2, SATB2, ABR, SLC4A7, ZNF648, IFT20, LMNB1, CCNG1, PROSER3, LUZP2, SH3BGRL, TAPT1, ABCB4, MSR1, DPY19L1, SLC25A6, FRMPD4, OTUD6B, PRR4, RPS9, FKBP6, NMT1, LYRM7, HEXIM1, VCPIP1, ZC3H12C, PHF12, SLC9A5, ORC3, MGAT4C, MARCHF3, MBOAT2, PPM1H, ZFAND3, SPAG16, AKR1B10, DENND2C, CHD9, CCT5, CFAP58, PLCXD2, UBE2D4, VSIG10, ANXA2, TLE1, SEPTIN9, STARD3NL, RNASE4, LPGAT1, MAPK10, MINPP1, SCAF11, MYRIP, OR10K1, IL1RAPL1, NUMA1, SLC26A2, RUVBL1, TMEM117, EYS, LDLRAD3, DOK6, AKAIN1, CYP1B1, DRD1, CDH12, SYNM, DNAJC3, DDO, HTR4, ID3, MTMR4, LINS1, EVI5, SERP1, CDS2, SAT1, PCDH7, ZFP36L1, DHX37, SLC22A2, PTGR3, KLHL38, ST6GALNAC3, PPARA, APOLD1, VCX2, EGFLAM, TM9SF3, OR8G1, CNPY1, TBX5, PMP22, SPRY4, HINT3, ARMC1, LAMB3, C16orf82, FKTN, SHARPIN, ZNF354A, DMAC2, KCNIP1, GPC5, PPFIBP2, CNOT6L, PDE4D, CAMKK1, BBC3, ZFPM2, MAGEB10, FSTL5, ERG, SCARA5, DNAH5, MAST4, SLC44A5, S100A2, NEK3, PTPN13, PM20D1, DAAM1, SPIN4, ACTB, FMC1-LUC7L2, CLDN12, HEPH, PKHD1, EXD2, HBP1, KICS2, ACP7, ANKHD1, RTN4, ACTR3, PLLP, SUCO, BMPR1A, SH3D19, EML2, PPP1R15A, CYP24A1, ZBTB7C, FOXI2, NOS1, ZC3HC1, WASL, SAXO6, ADAM22, PPP3CA, BRD10, DAPP1, RAB40C, LURAP1L, KDM6B, THSD4, FBXO33, MBIP, HSPA9, BCL3, ACTR1A, MFN1, FNBP1L, SOX12, RABL3, CSRP2, ESCO1, SEL1L, HNRNPL, ADGRA3, MAPRE2, SBNO1, BMPR2, CEACAM21, MSANTD4, DCTN6, GALNT17, GRM1, GALNT2, SLC9B1, MAP3K11, FRMD4A, DMXL1, ARHGAP24, LRRC8C, PHACTR2, PROS1, NSFL1C, NCAPG, KRTAP2-1, MAN2A1, ENTHD1, SPAG4, SEL1L3, KMT5B, WDR81, IL31RA, DKK2, PPM1B, HJV, ADGRL2, BBX, ATP6V1A, SPAG9, NR6A1, NKAIN2, HUS1B, CLDND2, SEMA3C, RB1CC1, CEP120, COL22A1, RPL41, CNOT3, PCDH19, FBXO27, CNGA4, LENG9, JUND, CDYL, XIRP2, ZNF18, PLXDC2, FRK, CDH17, LTBP4, SESN1, PCDH9, PXN, EFNA5, ARL4A, DIO2, CACNA2D1, MRPL13, BLVRB, KANSL1, VIM, THAP8, DENND3, KCNF1, VEGFC, SNRPE, EVC2, ARPP21, STEAP3, RBIS, SNTG2, ANOS1, CRADD, CCDC85A, FUT9, DORIP1, AHCYL1, ANO4, HCRTR2, IFRD1, TYW1B, ZIC3, ZNF692, KMT5A, SPPL2A, IER5, AKT1S1, TIAM2, ELF2, ACSS3, PITPNM2, ARHGEF9, POFUT3, SLC25A3, SKIL, UBE2E1, RNASE11, RAB26, MDH1, RPS16, USP12, TLCD1, FBXL19, OTUD5, EPHA6, USP15, STRC, CEP89, ITSN2, ZBTB5, GCNT1, RNASEH1, TTC28, FSTL1, RYR1, INTS9, PER1, MBTD1, FCRLA, ANP32E, NAPA, TRANK1, TMEM41B, MTPN, SPARC, VBP1, RAET1E, CYSLTR1, GRM8, CPPED1, EML4, TBC1D17, ACBD3, ZNF33B, SELENOF, ACTN4, PDP1, S100A10, BORCS6, NCOA2, RHOB, ZNF546, HNRNPDL, FAM161A, PCDH17, SUMF1, SDR42E2, RAB34, MACROD2, RABAC1, KIRREL3, DSC1, EPSTI1, RAP1GAP, TNFRSF21, CNTN3, TPK1, ENTREP2, TGFA, BRF1, ITGA9, MT2A, SERTAD2, FIBIN, TUBB4B, UBAP2L, SMC2, USP5, VMP1, HMGN3, SLC49A4, S1PR1, MSMO1, FGD4, RBBP8, EDA, LDHA, ADAMTS16, PBX1, WDR74, STAT3, SLC37A3, ELOC, KDM5D, PLCD3, KCTD16, EPHA5, RAD23B, PTPN1, ZNF518A, RORA, NPAS3, MEPCE, ACTA2, CNTN5, FBXL5, CLEC10A, PFN1, DLG4, RBM24, SLC22A23, COG5, ADGRV1, PLCB4, ARAP2, BLOC1S3, RAP2B, SYNCRIP, MB21D2, RALY, ATOSB, RPL13A, ENAH, ST6GALNAC4, GTF2A1, KIF13A, AKAP6, SKA2, COMMD10, SUSD5, APOO, WASHC2A, ALDH3B1, ZC2HC1A, EPHA4, KCTD9, FANCF, RTTN, ENY2, PLAUR, EPB41L4A, EP400, MCCC1, NUBPL, CSMD1, ZNF804B, RBPJ, ID1, SLITRK1, SLC35F3, HINT1, TMCC1, POLR2M, EPM2A, RGS2, NREP, CFAP95, RGS9BP, EPHA7, DCAF8L1, DDX10, CEP126, ATG7, WDR72, TRMT5, TIPARP, ARID4A, ABCB1, MYADM, ANKS3, RPL7, PIGU, DHRSX, PDE3A, ZFP36, STARD4, PRICKLE2, CDH18, MACF1, DOCK2, GALNT10, CIC, LAMA2, ACTG1, SEC61G, TBC1D2, STAU2, KCNH8, CTNNA3, ATOX1, NHSL2, LNPEP, GRM5, EMC2, FAM184B, SMG7, MOSPD2, ANKRD13C, TMEM135, BRCC3, MAD2L1, FSIP2, TPI1, ALK, PPM1E, PLCD1, LTBP1, IPO8, PIP4P1, PPM1D, RPS6KC1, SEMA5A, EPHB2, MPZL1, CDH6, SIRT4, CAMTA1, KCTD2, ZNF75D, BMP5, POLR2L, ZNF200, AKTIP, TRPC6, ARHGEF26, SGCD, SMAD3, FERMT1, GFM2, ROCK1, SLC7A1, POT1, VIPAS39, PTPRD, MIB1, TRIM25, YIF1B, SPICE1, CYB5A, SETD3, CTNND2, DOCK1, LRRTM4, ANGPTL1, SIN3A, KIF6, NOX3, DPYSL3, SYNPO, ZNF282, TEX26, LINGO2, NKAIN3, ITGB5, ZBTB32, DCLK2, IMPG1, RBMX, GART, PTBP2, RALGAPA1, NQO1, FER, PTMS, UBE2K, USP3, TOB1, FBXO11, SNX4, SH3TC2, SIX5, CTNNA2, ETNK1, KEL, MAPK9, HDAC9, NEK1, PDK3
Column: MCO2-7-e71071-s002.xlsx-Table_S3-Unnamed_10

Genes (25): AVPI1, ALDH3A1, TOB1, H2AC6, PHLDA3, ARL6IP1, CDKN1A, NINJ1, CCND1, KDM4B, BBC3, CDKN3, BAX, GDF15, MDM2, TP53I3, IFI16, ELF3, PTTG1, CYFIP2, DKK1, ZMAT3, PFKFB3, FDXR, NUPR1
Column: MCO2-7-e71071-s002.xlsx-Table_S4-Table_S4_Gene_markers_highly_expressed_in_radiation-associated_transcriptional_cell_state

Paper: PMC13686437
